Source: Rummagene, which extracts columns of genes from supplementary tables. Genes are given as human symbols even where the study used another organism, and not in the table's order.

Genes (918): AASDH, ABCC5, ABCD2, ABCF1, ABCF2, ABCF3, ABHD6, ABI1, ABR, ABTB1, ABTB2, ACBD3, ACOT2, ACSL1, ACSS3, ACTN1, ACTN4, ACVR1, ACY1, ADCY3, ADNP, ADRB2, AEBP2, AGL, AGXT2, AHSA1, ALG2, ALG5, ALG9, AMPD2, AMPD3, AMT, ANK3, ANO6, ANXA11, AP1G1, AP1M1, AP1S1, AP1S3, AP2A1, AP3M1, AP3S1, AP4B1, APH1B, API5, APMAP, ARAP1, ARAP3, ARCN1, ARF1, ARF4, ARF5, ARF6, ARL4C, ARL4D, ARL5B, ARMC1, ARMC3, ARNT2, ASAP2, ATF4, ATF5, ATG4A, ATG4D, ATR, B3GALT4, BACH1, BAG4, BAG5, BAMBI, BAZ2B, BBS2, BCL10, BCL3, BCO1, BCOR, BDH1, BET1L, BHMT, BMI1, BMPER, BNIP2, BOC, BRD2, BRD4, BRD8, BSDC1, BTG2, C2CD3, C3AR1, CAB39, CALD1, CALR, CANT1, CAPSL, CARM1, CASC3, CASP6, CASP7, CCBE1, CCL19, CCN1, CCN2, CCNE1, CCNG2, CCNI, CCNL2, CCNT2, CCR9, CD151, CD302, CDAN1, CDC23, CDC37, CDC42EP2, CDIP1, CDK13, CDK17, CDK9, CDKL1, CDS1, CDSN, CEBPB, CEBPD, CECR2, CENPU, CEP57, CEPT1, CERS6, CGNL1, CH25H, CHAC1, CHAC2, CHCHD4, CHD3, CHD4, CHEK2, CHKA, CHMP7, CIDEC, CLCN7, CLDN1, CLINT1, CLK1, CLK2, CLK4, CMC1, CMIP, CNN3, CNOT4, CNOT6, CNPY2, CNTRL, COG8, COPB1, COQ6, COQ8A, COQ9, CPNE2, CRBN, CRHBP, CRIM1, CRK, CRKL, CRTC2, CRY1, CSE1L, CSNK2B, CTBP1, CTBP2, CTH, CUL3, CUL9, CUTA, CXCR4, CXCR5, CYB5A, CYLD, CYTH3, DAB2, DAG1, DAO, DAPK1, DCP2, DCPS, DCUN1D1, DCUN1D3, DCUN1D5, DDA1, DDIT3, DDOST, DDX3Y, DDX46, DDX5, DDX6, DEK, DELE1, DENND2B, DERL1, DERL2, DESI1, DESI2, DET1, DGAT1, DGCR8, DGKB, DHX32, DHX8, DIDO1, DKC1, DLEC1, DLG1, DMAP1, DMBT1, DMRT2, DMXL2, DNAJC5, DOCK7, DOHH, DOT1L, DR1, DRG1, DSG2, DUS1L, DYNC2I2, E2F1, EAF2, ECM1, ECM2, ECSIT, EDC3, EDEM1, EDN2, EEF1G, EFNA5, EGLN1, EGLN2, EGR1, EHD1, EHD4, EI24, EIF1B, EIF2A, EIF3F, ELAVL1, ELK3, ELMO2, ELP2, ELP3, EMX1, ENC1, EPAS1, EPCAM, EPG5, EPHX4, EPN2, ERBB3, ERN1, ERO1A, ERO1B, ERP44, ESRP1, ESYT1, ESYT2, ETNK1, ETS2, ETV5, EVI5, EZH2, FA2H, FADD, FANCG, FANCM, FASTK, FBXO25, FEM1A, FEM1B, FGF2, FGFR2, FIG4, FKBP4, FMN1, FMO5, FOS, FOSB, FOSL1, FOSL2, FOXP4, FOXQ1, FPGT, FREM1, FREM2, FRRS1, FUBP1, FUBP3, FXR2, FZD1, G0S2, G3BP1, GAK, GALE, GANAB, GANC, GBGT1, GCAT, GCC1, GDE1, GDF15, GFI1, GFM1, GFOD1, GFPT2, GGA3, GMPPB, GNA15, GNAL, GNPNAT1, GOLM1, GOLM2, GOLT1B, GON4L, GP1BA, GP5, GPAT3, GPR17, GPR39, GPR6, GPR68, GPR84, GPX4, GRB10, GRHL2, GRINA, GRK6, GSDME, GSK3B, GTF2I, GUF1, H1-10, HAS1, HBEGF, HCAR2, HDAC6, HDAC8, HDC, HDDC3, HERC1, HERC2, HES1, HES5, HES6, HEY1, HHLA2, HIPK2, HIPK3, HK1, HK2, HLF, HM13, HMGA1, HNRNPD, HNRNPM, HNRNPR, HOOK1, HOOK3, HSF2, HSPA5, HSPA9, HTR1B, HTRA1, HYAL2, HYOU1, ICMT, ID1, ID2, IDUA, IER2, IER5, IER5L, IFRD1, IFT74, IGFBP6, IGSF3, IGSF8, IL15, IL1R1, IL3RA, IL4R, ILDR1, ING5, INSM2, IP6K2, IPO7, IRAK1, IRAK3, IRF4, IRF6, IRS2, IRX1, ISCA1, IST1, ITCH, ITPR1, ITSN1, JAG1, JAG2, JDP2, JUN, JUNB, KANK1, KANK4, KCMF1, KCNK1, KDM2A, KDM4A, KDM4C, KEAP1, KHK, KHSRP, KIF5B, KIF7, KLC4, KLF2, KLF4, KLF6, KLF9, KLHL9, KRT8, KSR1, LAMA3, LAMA5, LAMB2, LAMP2, LARP4, LARP6, LCP1, LDHA, LDLR, LEMD3, LENG8, LEO1, LETM1, LHX8, LIMA1, LIMK1, LIN7B, LITAF, LMNB2, LRCH1, LRP4, LRRK2, LRRN4, LUZP1, MACC1, MAEA, MAFA, MAGI1, MAML2, MANF, MAPK1, MASP1, MATK, MBD2, MCCC2, MCF2L, MCL1, MCM7, MCTP2, MDM2, MECOM, MED24, MED31, MEGF9, MEIS2, MEP1B, MET, MEX3B, MEX3C, MFN1, MGAT1, MIA3, MIEF1, MKNK1, MKRN1, MKS1, MLEC, MMGT1, MMP13, MON1B, MTA2, MTARC1, MTCL1, MUC15, MX1, MXD4, MXRA8, MYO10, MYO1D, MYO1E, MYO1G, MYO5C, MYOF, NAA15, NAA30, NAA60, NAB1, NACC1, NADK, NAMPT, NAV1, NAV2, NBL1, NBR1, NCLN, NCOA3, NCOA4, NDE1, NDOR1, NECTIN2, NECTIN4, NEIL1, NELFB, NEO1, NFKB1, NFKB2, NFKBIA, NFKBIE, NFYB, NIPA1, NKTR, NLRC3, NMT2, NOL10, NOLC1, NOP58, NOX4, NOXO1, NPC1, NPM1, NPNT, NPRL2, NR1D2, NR1H3, NR4A1, NR4A3, NRG2, NRM, NSA2, NSD3, NTF4, NUDT3, NUP35, NUP50, NUP58, NXPE3, OAF, OGT, ORC5, OSBP, OTOP3, OVOL2, OXSR1, P2RX5, P4HB, PA2G4, PAK6, PARP12, PATL1, PBRM1, PCDH1, PCDH7, PCF11, PDCD4, PDCD6, PDE3B, PDE5A, PDIA3, PDIA4, PDIA6, PDPK1, PEF1, PER1, PER2, PERP, PEX7, PGBD3, PGBD4, PGM3, PGP, PHF10, PHF6, PIGW, PIM1, PIM3, PKP4, PLCE1, PLEC, PLIN2, PLK2, PLK3, PLVAP, PMP22, PMS1, PNISR, PNKP, PNO1, POC5, PODN, POGZ, POLDIP3, POLG2, POLR2A, POLR3D, POLR3E, POMT1, POP7, PPARG, PPIF, PPIG, PPM1A, PPM1K, PPP1CB, PPP1R2, PPRC1, PRDM1, PRDX1, PRELID3B, PRG4, PRKX, PRLR, PRMT1, PRPF3, PRPS1, PRRC1, PRRT1, PSMD2, PSMD8, PSPC1, PTBP1, PTEN, PTGES2, PTK2, PTK2B, PTPRK, PTTG1, PTX3, PURB, PUS7L, QSER1, RAB10, RAB15, RAB19, RAB1A, RAB35, RAB43, RAB4B, RAB5C, RAB6A, RAB8A, RAC1, RAD54L2, RAD9A, RBBP5, RBM10, RBM14, RBM15, RBM25, RBM41, RBM4B, RBM5, RBMS1, RC3H1, REEP3, RER1, RERGL, REST, RFC1, RFFL, RGS11, RGS2, RGS3, RHEB, RHOA, RIOX1, RIOX2, RIPK2, RND2, RNF26, RNF38, RNF41, RNFT2, RP2, RPE, RPN1, RRAD, RRP12, RRP15, RSF1, RSL24D1, RTN3, RTTN, RUFY4, RUNDC1, SAFB2, SAMD8, SAR1A, SAR1B, SART3, SBNO2, SCAP, SCEL, SCNM1, SCYL2, SEC63, SECISBP2L, SELENOS, SELENOT, SERPINE1, SESN1, SESN2, SESN3, SF3B4, SGCE, SGIP1, SGK3, SGMS1, SGPL1, SGPP1, SHC1, SHOX, SIK2, SIX1, SLC25A37, SLC30A1, SLC30A6, SLC30A9, SLC31A1, SLC33A1, SLC49A3, SLC61A1, SLC8B1, SMAD7, SMAP1, SMG8, SMYD2, SNIP1, SNRK, SNRPA, SNTA1, SNX16, SNX29, SOCS3, SORBS3, SOX3, SOX4, SPAG1, SPCS2, SPDYA, SPECC1, SPG7, SPHK1, SPRY3, SRA1, SRC, SRP14, SRPRA, SRPRB, SRPX, SRRT, SRSF2, SRSF3, SRSF4, SRSF6, SRSF9, SSH2, SSRP1, SSU72, SSUH2, STAM2, STAT4, STIP1, STK10, STK36, STK38, STT3B, STX11, STX19, STX3, STX5, SUCO, SUMF1, SUMO1, SUN1, SURF4, SYDE2, SYNE2, SYNRG, SYPL1, SYS1, SZRD1, TAB3, TADA3, TAF1B, TAMALIN, TAOK2, TBCK, TCF12, TCF20, TEAD3, TEK, TEKT1, TFEC, TGFB1, TGFB3, THYN1, TIAM2, TIMM44, TIMP4, TLCD2, TLR6, TM2D2, TMC6, TMCC3, TMED2, TMED5, TMED7, TMEM259, TMEM67, TMTC2, TNIP2, TNK1, TNK2, TNKS2, TOB1, TOB2, TOMM34, TOMM40, TOP1, TOR1B, TP53, TPCN1, TPD52L2, TPM1, TPM3, TPRN, TRA2A, TRA2B, TRABD, TRAF1, TRAF2, TRAF3, TRAF7, TRIB1, TRIM8, TRIO, TRIP10, TRPM6, TRPM7, TSNAX, TSR1, TSTD2, TTC13, TTC22, TTC38, TUBGCP5, TUBGCP6, TWNK, TWSG1, TXLNA, TXLNG, TXNRD3, U2SURP, UAP1, UBA1, UBAP2, UBE2A, UBE2K, UBE2N, UBE2S, UBFD1, UBR4, UCP2, UEVLD, UGDH, UHRF2, ULK1, ULK3, UNC5B, UNG, UPP1, USE1, UTP15, VAPB, VDAC1, VLDLR, VMAC, VMP1, VPS18, VPS41, WDR26, WDR43, WIPI2, WLS, WNT11, WWC1, WWC3, XPOT, XYLT2, YIPF1, YIPF5, ZBED1, ZC3H6, ZFHX2, ZHX2, ZMYM3, ZNG1B, ZNRF1, ZZEF1
Column: 12864_2020_6630_MOESM1_ESM.xls-ST3-_mRNAseq-4hr_hyper-Supplymentary_Table_3_List_of_differentially_expressed_genes_under_4hr_hypertonic_treatment
Caption: Gill filaments of eels were ex-vivo cultured in isotonic (300 mOsmol l− **1**)  Additional file 1: Table S1. Clean read stats: Small RNA sequencing statistic; Table S2. Primer sequence for RT-PCR: List of primer used for Real-time PCR analysis. Table S3. mRNA seq-4 h hyper: List of DEGs identified in eel gill filament culture under 4 h hypertonic stress treatment. Table S4. mRNAseq-8 h hyper: List of DEGs in eel gill filament culture under 8 h hypertonic stress treatment. Table S5. mRNAseq-miR-29b inhibition. List of upregulated genes in primary gill cell culture, after miR-29b-3p inhibition. Table S6. mRNAseq-miR-200b inhibition: List of upregulated genes in primary gill cell culture, after miR-200b-3p inhibition

Genes (703): ABCD2, ABCF1, ABCF2, ABHD6, ACBD3, ACER1, ACOT2, ACTN1, ACTN4, ACY1, ADCY3, ADRB2, AEBP2, AGL, AGXT2, AKAP1, AKR1C3, ALG2, ALG5, ALG9, AMPD3, AMT, ANK3, ANKK1, AP1B1, AP1G1, AP1M1, AP1M2, AP1S1, AP1S3, AP2S1, AP3M1, APH1B, APMAP, AQP4, ARCN1, ARF1, ARF4, ARF5, ARF6, ARL4D, ARL5B, ARMC1, ARMC3, ARNT2, ATF4, ATF5, ATG3, ATG4D, ATP6V0C, AZIN1, B3GALT4, BAK1, BAMBI, BAZ2B, BBS2, BBS7, BCL10, BCL2, BDH1, BET1L, BHMT, BMI1, BNIP1, BNIP2, BOC, BRD2, BRD4, BRDT, BRI3, BSDC1, BTAF1, BTF3, BTG2, C1S, CAB39, CALR, CAND1, CANX, CARM1, CASC3, CASP6, CASP7, CBLN4, CCBE1, CCL19, CCN1, CCN2, CCNE1, CCNG2, CCNL2, CCNT2, CCR9, CDC37, CDC42, CDC42BPA, CDC42EP2, CDK9, CDKL1, CDKL5, CEBPB, CEBPD, CENPH, CENPU, CEP57, CERS6, CH25H, CHAC1, CHAC2, CHD3, CHEK2, CISD2, CLCN7, CLDN1, CLIC5, CLINT1, CLK1, CLK2, CLK4, CLPX, CMIP, CNIH4, CNOT4, CNOT6, CNPY2, COG8, COPB1, COPB2, COQ6, COQ8A, COQ9, CRHBP, CRIM1, CRK, CRKL, CROCC, CRY1, CTBP2, CTCF, CUL3, CUL9, CUTA, CXCR4, CYB5A, CYLD, DAAM1, DAPK1, DCPS, DCUN1D1, DCUN1D3, DDA1, DDIT3, DDOST, DDX21, DDX5, DDX6, DEK, DELE1, DERL1, DERL2, DGAT1, DGCR8, DGKA, DGKB, DGKQ, DHX32, DHX8, DIDO1, DLEC1, DMBT1, DMRT2, DNAJC5, DOCK7, DOHH, DR1, DRG1, DUS1L, DYNC2I2, E2F8, EAF2, ECM2, ECSIT, EDC3, EDEM1, EDN2, EEF1A1, EEF1B2, EEF1G, EFNA1, EGLN2, EGR1, EHD1, EHD4, EI24, EIF1B, EIF3F, EIF3G, EIF3H, EIF3K, ELAVL1, ELMO2, EPAS1, EPC1, EPCAM, EPGN, EPHX4, EPN2, ERO1A, ERP44, ESRP1, ETNK1, ETS2, ETV5, EXT2, FA2H, FADD, FANCG, FANCM, FASTK, FBXO25, FEM1A, FEM1B, FGFR2, FHL1, FKBP4, FMO5, FOS, FOSB, FOXQ1, FREM1, FUBP3, FZD1, G0S2, G3BP1, GALE, GANC, GATA3, GBGT1, GCAT, GDF15, GET4, GFI1, GFM1, GFOD1, GGA3, GLYR1, GMEB2, GMPPB, GNA15, GNAI2, GNAQ, GOLM1, GOLM2, GOLT1B, GOSR1, GP1BA, GP5, GPA33, GPR17, GPR39, GPR6, GPR68, GPX4, GSDME, GTF2I, GTPBP4, HAGH, HAS1, HBEGF, HDAC3, HDAC8, HDC, HES1, HES4, HES5, HES6, HEY1, HHATL, HIF1A, HIPK1, HIPK2, HK1, HK2, HLF, HMGA1, HNF4G, HNRNPD, HNRNPM, HNRNPR, HOOK1, HOOK3, HSF2, HSPA1A, HSPA9, HTR1B, HTRA1, HYOU1, ICMT, ID1, ID2, IER2, IER5, IER5L, IFRD1, IFT74, IGFBP6, IGSF3, IGSF8, IL15, IL4R, INSM2, IP6K2, IRF2, IRF6, IRS2, IRX1, ISCA1, ITPK1, ITPR1, JAG1, JAG2, JDP2, JMJD8, JUN, JUNB, KANK2, KANK4, KCNK1, KDM2A, KDM4A, KEAP1, KHK, KHSRP, KIF5B, KLF10, KLF2, KLF4, KLF6, KLF9, KRT8, LAMA3, LAMB2, LARP6, LASP1, LDHA, LDHD, LDLR, LEMD3, LENG8, LEO1, LETM1, LHPP, LIMK1, LITAF, LMAN2, LRP10, LRRK2, LRRN4, LUZP1, MAFA, MAGI1, MAML2, MAPK1, MAPK3, MASP1, MBD2, MCL1, MED31, MED4, MEIS2, MEP1A, MEP1B, MEX3B, MFN1, MKRN1, MKS1, MLEC, MMGT1, MOB1A, MOGS, MON1B, MTARC1, MTMR1, MTSS1, MVP, MXD4, MXRA8, MYO1G, MYO5B, MYO5C, NAA15, NAA30, NAA60, NACA, NACC1, NADK, NAMPT, NAT14, NBR1, NCOA2, NCOA3, NECTIN2, NEIL1, NEK4, NEO1, NEURL1, NFKBIA, NIPA1, NIPAL3, NKTR, NLRC3, NME2, NOL10, NOP58, NOX4, NPNT, NR1D1, NR1D2, NR4A1, NRG2, NRM, NSA2, NUDT3, NUP42, NUP50, NUP58, NUTF2, NXPE3, OAF, OGT, OLFM4, OSBP, OTUD1, OVOL2, P2RX5, P4HB, PA2G4, PABPN1, PAF1, PARD3, PARP12, PATL1, PBDC1, PBRM1, PCBP2, PCCB, PCDH1, PCF11, PDCD4, PDE5A, PDIA3, PDIA4, PDIA6, PDZD2, PEF1, PER1, PER2, PERP, PEX7, PGAP3, PGBD4, PGM3, PGP, PHF1, PHF10, PIGW, PIM1, PIM3, PIN1, PKP4, PLCL2, PLEC, PLK2, PLK3, PMP22, PNO1, POC5, PODN, POLG2, POLR2A, POLR3E, POMT1, PPARG, PPP1R2, PPP4R3A, PPP5C, PRDX1, PRMT1, PRPF3, PRPS1, PRRC1, PRRT1, PSMD2, PSMD8, PSPC1, PTK2, PTX3, PURB, PUS7L, RAB14, RAB15, RAB1A, RAB35, RAB43, RAB4B, RAB8A, RAC1, RAD9A, RBBP5, RBM10, RBM14, RBM15, RBM19, RBM25, RBM41, RBM5, RBMS1, RBMX, RDH12, REEP3, REL, RER1, RERGL, RFFL, RGL2, RGS11, RGS3, RHEB, RHOU, RHPN2, RIPK2, RNF26, RNFT2, RPE, RPL14, RPN1, RPN2, RRAD, RRP12, RRP15, RSL24D1, RSPH3, RTN3, RTTN, RUFY4, RUNDC1, SAFB2, SAMD3, SAR1A, SAR1B, SCAP, SCNM1, SCYL2, SDC1, SEC63, SEPHS2, SERPINE1, SESN1, SESN2, SESN3, SF3A2, SF3B4, SGCE, SGIP1, SGPL1, SGPP1, SGPP2, SHF, SIK2, SIL1, SKP1, SLC30A1, SLC30A6, SLC30A9, SLC33A1, SLC35C1, SLC44A4, SLC49A3, SLC52A3, SLC61A1, SLTM, SMAD7, SMAP1, SMG8, SMOX, SNIP1, SNRPA, SNTA1, SNX25, SNX29, SOCS3, SORBS3, SOX3, SOX4, SOX9, SPAG7, SPCS2, SPDYA, SPRY3, SRA1, SRP14, SRPRA, SRPRB, SRSF3, SRSF4, SRSF6, SRSF9, SSU72, SSUH2, STAM2, STAT4, STK10, STK24, STK38, STT3B, STX5, SUMO1, SUPT6H, SURF4, SYDE2, SYNRG, SZRD1, TAB3, TAGAP, TAMALIN, TEKT1, TF, TFG, TGFB3, TIA1, TIAM2, TIMM44, TIMP4, TLCD1, TLR6, TM2D2, TMED1, TMED2, TMED7, TMEM259, TMEM67, TMUB1, TMX1, TNIP1, TNK1, TNK2, TOB1, TOB2, TOR1B, TP53, TPGS1, TPM1, TPM3, TRA2B, TRABD, TRAF3, TRIP10, TRPM6, TRPM7, TTC22, TTC31, TTC38, TUBGCP5, TWNK, TXLNA, TXLNG, TXNRD3, U2SURP, UAP1, UBAP2, UBE2A, UBE2K, UBE2N, UBE2Z, UBL3, UBR4, UCP2, UEVLD, UHRF2, ULK2, UNC5B, UPF1, UPP1, USE1, USF2, UTP15, VAPB, WDR89, WIPI2, WNK4, WNT11, WWC3, XCR1, XPOT, XYLT2, YIPF1, YIPF5, ZBED1, ZC3H6, ZFHX3, ZFHX4, ZMYM3, ZNG1B
Column: 12864_2020_6630_MOESM1_ESM.xls-ST4-_mRNAseq-8hr_hyper-Supplymentary_Table_4_List_of_differentially_expressed_genes_under_8hr_hypertonic_treatment

Genes (49): ADAP2, AGO3, ATF2, ATG4B, C1S, CABLES1, CSK, CTSV, DCAKD, DGKD, ELL2, ELMO1, EOGT, ERBB3, FBXO4, FFAR2, GNB1L, GRAP2, GRHL2, HDAC5, HTRA2, ITPKC, JAM2, KLF4, KSR1, LEMD3, MEIS2, MYNN, NCK2, NDOR1, PEBP4, PHC3, PKN2, PLCE1, RXFP2, SGK2, SKA2, SLC25A32, SPECC1L, STBD1, STK36, SUCO, TERF1, TOMM22, TUB, TULP3, U2AF2, UBR3, XPO4
Column: 12864_2020_6630_MOESM1_ESM.xls-ST5-mRNAseq-miR-29b_inhibition-Unnamed_6

Genes (51): ANO1, ANXA1, ANXA13, ARHGAP45, ASB9, BMS1, CABLES1, CD38, DCUN1D5, DEDD, DHRSX, DUS2, EGR4, EHMT1, FRMD8, FTSJ1, G6PC3, GNB1L, GNPTG, GRAP2, HMGCL, IKBIP, IL4R, INF2, INO80, INTS12, LPIN1, NOD2, NPR3, PAN3, PGGHG, PIGU, PKN2, PLVAP, POLDIP3, PSD3, PTTG1, PUS10, RBM5, RPP21, SGK2, SMNDC1, STRAP, TAF6, TRIP4, UBE2T, UBR3, UNK, WDR83, XPO1, ZFPM1
Column: 12864_2020_6630_MOESM1_ESM.xls-ST6-mRNAseq-miR-200b_inhibition-Unnamed_13

Paper: PMC7057501
